Paper: PMC6461006
Gene lists read by software from the paper's tables and supplementary files (Rummagene). Names were converted to human gene symbols, whatever the organism studied; row order is not kept.

Column: medscimonit-25-2452.nxml--Gene_list
Caption: The information of 23 survival related SNPs selected from discovery setCSMD1KIRREL3AAK1PKNOX2PCDH9FNDC3BSARM1, SLC46A1FSTL5FTSJD1PLXNA2OSMR
Genes (10): CMTR2 AAK1 PKNOX2 FNDC3B FSTL5 CSMD1 KIRREL3 OSMR PCDH9 PLXNA2
